Paper: PMC12758267 (part 2 of 2)
Gene lists read by software from the paper's tables and supplementary files (Rummagene). Names were converted to human gene symbols, whatever the organism studied; row order is not kept.

Column: KAUP_A_2580035_SM2590.xlsx-Table_S1B_ALP-Unnamed_1
Genes (828): SOX2, OPA1, RBX1, VAPB, ATP6V0D2, YWHAZ, RAC1, MEFV, SEC23B, BCL2, NEDD4L, ADRB2, FUNDC1, ATG12, TRIM13, GJA1, ARFIP2, TAB2, MAPK15, PTK2, EXOC3, WDR59, NRBF2, PLA2G15, EXOC2, GALC, MAP2K2, CHMP3, MAP1LC3B, CHMP4C, GABARAPL2, RAB1B, CISD2, WHAMM, TRIB3, CPTP, PICALM, CHUK, RALB, PPT1, NFKB1, NAA10, MID2, YOD1, EEF1A2, ATG7, INPP5E, DDIT4, IGF1R, ULK3, ATG5, RMC1, FBXO7, HUNK, STX7, ATP6V1B1, CHMP1A, SIRT6, DNAJB1, AUP1, DCN, SGSH, PRKAR1B, SRC, MAN2B2, CHMP6, MAPKAPK2, JUN, ATP6V0D1, MANBA, UBE2L3, HEXB, RAB1A, AURKA, GFAP, PRKAR1A, JMY, MON1B, TUFM, STAT3, BRSK2, SMPD1, UFL1, ATF5, VPS11, CAPZB, ATAD3A, SEC24D, CTSL, PRKAG3, GLB1, RAB24, PRKCQ, ATP6V1G2, ATG16L2, CTSO, GLA, FNBP1L, VAMP8, C19orf12, ATG9A, TMEM74, CTSG, ATG2A, ZFYVE1, STIP1, SPNS1, HEXA, TECPR1, VTI1A, IL10RA, CCNE1, MYCBP2, NRAS, KEAP1, ACP3, GPSM1, RAB5A, NIPSNAP2, STX12, C9orf72, PRKN, EEF1A1, PAQR3, SAR1B, MAPKAPK3, USP14, USP8, LACRT, EIF2AK2, TMEM106B, FBXW7, C1QBP, ATG9B, VAC14, IKBKG, ATG4B, RAB26, ATG14, RILP, TRAPPC5, SEC24C, BORCS6, BLOC1S1, AKT1, RRAGB, GNAI3, CSNK1A1, HTR2B, PLAA, STRADA, STAT1, MON1A, BECN1, RICTOR, RETREG2, TRIM21, SEC62, PPARGC1A, SPP1, TRIM16, HSPB8, CHMP2A, PIK3R2, TSC1, MAGEA6, FEZ2, BORCS5, CLN3, SNX7, RAB4A, ULK1, PLA2G10, PHLPP1, USP35, QSOX1, PEA15, PEX5, PYGB, VAMP3, CHIT1, ATP6V0A1, VPS37B, TRIM17, HERC1, PLA2G5, USP9X, TP73, EIF4G1, BLOC1S2, GLI1, EXOC8, CAB39, MTMR14, PCYOX1, RAB7A, MARCHF5, ATP6V0C, MCOLN3, SREBF2, SPG11, CCDC88A, ATP6V1E2, MAP1LC3C, RAB9A, KAT8, RRAGC, RAB5B, FOXK1, PON2, SH3GLB1, SEC24B, MFN2, PHB2, TRIM65, MAPK8, HAP1, CDK5R1, CIP2A, MIOS, TP63, AZI2, HAX1, CLCN7, RB1CC1, BNIP3, CHMP4B, EGFR, ATP6V0A2, ACP5, IMMT, HIF1A, ATM, CTSF, RETREG3, RELA, ATP5IF1, ASAH1, FBXW5, MCL1, UFC1, TBC1D2, USP15, USP36, RAB7B, PPP2R2A, GATA4, STK3, EI24, TBC1D25, SMURF1, TRAPPC3, SH3BP4, LAMP2, TBC1D7, BECN2, UBXN6, TMEM41B, RNF185, ACIN1, LGMN, CTSB, USP10, UCHL1, IGFBP3, CCNB1, SLC25A5, PLEKHM2, ATP6V0E2, MAP2K1, DPP4, CTBS, IDS, NFKBIB, IL13, HSP90AA1, RIGI, NOX4, BORCS8, RAB17, AGA, ATP6V1C2, PI4K2A, RAB8B, TP53INP2, ARIH1, ZFYVE26, NUFIP1, MUL1, SKP2, MAPKAP1, MAP1S, LAMTOR2, RAB39A, PRKAB2, IDUA, CFLAR, MYO6, NAGA, LAMTOR1, TICAM1, SEC23A, ATG16L1, FUCA2, NPC1, RAB2A, ARSB, STAT6, WASHC1, DAPK2, TSC2, SEC31A, SPATA18, ATP6V1H, LAMTOR4, SYT11, ATP6V1G1, FNIP1, PARL, HMGB1, PI4KB, SREBF1, TOLLIP, MAPK1, TECPR2, CDK5, CALCOCO1, FUS, PGAM5, IRF8, GRN, SYNPO2, HYAL3, SIRT1, EIF2S1, GABARAP, DEPDC5, IRGM, CSNK2A2, VCP, RPTOR, BRSK1, RAB33B, CCL2, SNAPIN, FOXK2, WDR24, PRKAG2, STUB1, IRS1, SKP1, FIG4, RHEB, PRKAB1, MARK4, FYCO1, TELO2, E2F1, VPS39, MAPK14, RGS19, HK2, ARSD, ITFG2, TOMM7, TPT1, CD84, SNCAIP, CAMKK2, CEBPB, ATP6V1D, HYAL2, ATG4A, HYAL1, PPP2CA, YWHAE, WDR81, ATP6V1F, DAXX, DRAM2, SAMM50, YY1, ATL2, SAMTOR, GBA1, GRAMD1A, HTT, CASTOR1, REL, RACK1, ATP6V0E1, LGALS8, NPRL2, CALM1, LPIN1, NFE2L2, TPP1, PRKAA2, NAP1L1, DRAM1, PRTN3, ACP4, BORCS7, FKBP8, LRRK2, VPS4B, HTRA2, DAP, ATG13, ATG2B, ABHD5, ATG101, NAAA, VPS37D, TBC1D17, ATP6V1G3, CASTOR2, RETREG1, GAA, PGK1, RIPK1, ATG10, ULK2, FOSL1, SHOC2, EXOC6, DNASE2, MARK2, DNM2, ATP6V1B2, NEDD4, PINK1, PRKAR2A, UBE2D3, GALNS, ATP6V1A, SEC31B, SPHK2, CTSA, USP22, SUPT20H, ATP6AP2, HSPA8, SESN2, TP53BP2, DRD2, TRAPPC11, VPS37C, TRAPPC8, VDAC1, IL17RB, STX17, PROM1, PLBD1, CTNNB1, ATG3, ATP6V0A4, SLC38A9, RNF5, TXNDC5, UFM1, GPR137B, SIRT2, BIRC5, VAPA, BIRC6, BCLAF1, GPLD1, CCPG1, GSK3A, MTMR8, NFKB2, TBC1D14, PRKCI, PIK3R4, PMAIP1, BSG, PPT2, EXOC4, EXOC7, MAP3K7, PRKCD, PDCD6IP, PTEN, PEG3, PRKD1, GSK3B, ATP6V1E1, CDK5RAP3, ATP6V0B, RNF166, RUBCNL, BNIP3L, SIAE, MVB12B, UBE2G2, RUFY4, SNX4, SNX14, HRAS, HGSNAT, CSNK2A1, PPP1R13L, MTDH, DDX5, STK11, KXD1, CAMK1, LIPA, TRAF6, UVRAG, TFE3, RNF41, RRAGA, EP300, NUPR1, MCOLN1, CUL4B, SIAH1, RUFY3, DAPK3, SQSTM1, PRKAG1, IL10, TRAF2, CTSS, FOSB, TANK, IRS2, SIK2, MAP1LC3A, TCF7L2, NR1H4, TRIM28, IFT88, GLUD1, LEP, IFNG, VTI1B, MVB12A, EHMT2, CTSD, VPS36, RRAGD, PTPN2, IFI30, WDR41, PDPK1, GOLGA2, RAB12, STS, SESN3, LRRK1, CSNK1D, ATF6, TBK1, VPS37A, CDKN1B, KLHL20, UBE2D2, TAX1BP1, TIGAR, EIF2AK3, EXOC6B, PLBD2, CHMP1B, RAB21, CTTN, DAGLB, RTN3, INS, ATP13A2, CTSV, FUCA1, KLHL22, DDB1, EXOC1, VAMP7, ERBB2, IGF2BP1, PHF23, ARSG, USP30, GATA1, LAPTM4B, TRAPPC1, CTSH, SCOC, IL17A, DCAF12, UBAP1, IFI16, TAB3, PRKAR2B, KIF1B, MAN2B1, NCOA4, ATG4C, NOD2, GABARAPL1, VAMP2, LITAF, STBD1, ELAVL1, ATP6V1C1, TNFAIP3, USP13, STX6, VPS4A, YAP1, RIPK3, ABHD6, EPG5, PIP5K1B, IRS4, AMBRA1, VPS18, IGF1, STK4, HMOX1, PRKACA, SBF2, WWTR1, LAMTOR3, HSPA1B, TREM2, RNF2, FLCN, WDR91, FKBP5, TFEB, PLD1, ATL3, SZT2, OSBPL1A, IKBKB, TMEM175, VPS41, GM2A, DDRGK1, WIPI1, DDIT3, TRAPPC13, PIKFYVE, RNF216, PIK3CA, BAD, HUWE1, SESN1, ST13, CTSZ, DNM1L, VPS28, DPP7, TRIM5, MTMR9, NLRX1, NBR1, CTSC, PTPN22, KICS2, ATP6AP1, DRD3, EMC6, BIRC2, ERN1, LARS1, CSNK2B, DNASE2B, PLEKHM1, GGH, WDR45B, HSPA1A, YKT6, AKT1S1, TRAPPC4, STX8, KDR, CUL1, MLST8, NIPSNAP1, PIK3R1, RAB11A, TCIRG1, RAB29, KIF5B, PARK7, RAB23, CUL4A, CCZ1, SEC23IP, WDFY3, SEH1L, SEC13, NFKBIA, ARL8B, CUL3, CCZ1B, FEZ1, NEU1, TRAPPC12, KDM4A, CDK1, WDR45, PIK3CD, TEX264, TLR4, BCAS3, GORASP2, LMNB1, DEPTOR, BCL2L11, PIK3C3, PLA2G4E, PLD3, NAGLU, LAMP3, TSG101, MTMR3, ARSA, PRKACG, TP53, NEU4, ITPR1, MTMR4, RUBCN, PRDX6, CTSK, IGBP1, TTI1, BCL2L13, CHMP4A, MTOR, TBC1D15, KAT5, DAPK1, PIK3CB, SNX18, RAF1, YWHAG, VPS33A, WIPI2, FOXO1, MAPK3, HDAC6, LRPPRC, IL4, STING1, LAMP1, ATF4, EXOC5, BAG1, VPS13D, FOSL2, EIF2AK4, PML, UBA5, PHAF1, CHMP7, SEC24A, MFN1, IL6, NOD1, KPTN, MAPK8IP1, GUSB, TPCN2, CHMP5, TRIM23, TMEM59, GNS, RELB, STK38, TBC1D5, ACBD5, RAB4B, CALCOCO2, PRKAA1, TOM1, PJVK, IFT20, RAB32, HPSE, CLEC16A, BAG3, TPCN1, VPS16, HS1BP3, CTSW, LAMTOR5, CHMP2B, TSPO, LEPR, ACP2, NPRL3, FOXO3, SLC25A4, UMAD1, RAB9B, TMEM150B, ZKSCAN3, RNF152, PRKACB, VMP1, ATXN3, SAR1A, UBE2N, PACS2, OPTN, BMF, SNAP29, EZH2, OGT, ARL8A, CLU, TRIM8, WAC, USP33, ATG4D, EVA1A, KRAS, BNIP1, MAGEA3, RAB39B, LRSAM1, FOS, RABGEF1, SMCR8

Column: KAUP_A_2580035_SM2590.xlsx-Table_S1C_Folding-Table_S1C_Summary_of_expression_characteristics_of_folding_genes
Genes (302): HSPA4, PDIA5, DNAJC27, P3H3, DNAJB2, S100A1, DNAJC9, DNAJC21, DNAJC13, TIMM10, TOMM70, P4HA2, HSPA6, HSPB1, DNAJC28, TONSL, COLGALT2, FKBP14, GRPEL1, HSPE1-MOB4, VPS72, PDIA3, CCT6A, SET, DNAJC19, HAT1, P4HB, PLOD1, SSRP1, GAK, ZMYND10, PIH1D1, ASF1B, SPAG1, TTC4, HSPE1, SACS, P4HA1, CRTAP, DNAJC5, TXNDC5, EMB, CRYAB, ODF1, TXNDC11, HSPA12B, PPWD1, MKKS, CWC27, UNC45A, UBN1, HACD3, HSPB3, DNAJB12, CHCHD6, STIP1, BAG2, HSPA14, TBCD, HSP90B1, HSPB7, DNAJC7, DNAJC11, PRDX4, DNAJC25, ASF1A, FKBP5, PFDN1, PGGHG, HSPH1, IPO4, NAP1L3, SERPINH1, DNAJC5G, CCT7, FKBP15, DNAJA2, CASQ2, P3H2, HSPA13, AGR2, PDIA2, TIMM8A, FKBP7, ERP27, BBS12, CCT2, DNAJB8, TIMM10B, HSPD1, SUGT1, CCT8, FNIP1, COLGALT1, FKBPL, DNAJB4, HSP90AA1, DNAJC25-GNG10, CHCHD3, DNAJC15, DNAJA4, FKBP11, PDRG1, CYB5R4, PPIA, ANP32E, DNAJC3, DNAJB6, TBCA, TMX3, TSC1, PPIB, NUDCD3, DNAJC14, AHSA1, MICOS10, FKBP1A, FNIP2, HSPBAP1, PFDN2, PPIL2, CLPB, CHORDC1, CHAF1A, BAG5, SGTA, HSPB8, SIL1, BSG, MTX3, HSPA8, FKBP2, DNAJC22, DNAJC12, ERP29, CCT5, HSPA1A, DNAAF6, AARSD1, CCT6B, TMX1, BBS10, PDCL3, MICOS13, PLOD3, TMX2, DNAJC1, HSPBP1, DNAJC30, PHB2, HIRA, SPTY2D1, PFDN5, MTX2, IFT25, TIMM13, CRNKL1, TXNDC12, TRAP1, NAP1L2, HSPA5, VBP1, FKBP1B, PHB1, DNAJB1, DNAJB9, NKTR, APOO, HSP90AB1, PDCL2, HSCB, PPIF, NPM3, DAXX, CHCHD4, MCM2, AGR3, TOMM34, TTC1, SGTB, PIH1D2, TMX4, APOOL, DNAJC8, P3H1, IMMT, TXNDC16, P4HA3, PLOD2, BAG6, CCT4, DNAJC5B, AIP, DNAJC18, BAG4, FKBP6, UXT, CDC37, DNAJC17, PDILT, HJURP, STUB1, PDIA4, BAG3, CASQ1, FKBP8, DNAJC24, DNAJC2, PPIE, HSPB6, FICD, PRDX1, NASP, NAP1L1, DNAJB5, NPM2, CDC37L1, SAMM50, RBBP4, DNAAF11, PPIAL4E, HSPA1L, DNAJC10, DNAJB13, TBCB, TCP1, DNAJA3, PFDN6, SUPT6H, ST13, TXNDC9, DNAJB11, BAG1, RPAP3, PPIL6, TBCC, PDIA6, AIPL1, CAMLG, ITGB1BP2, DNAJC16, GFER, FKBP9, ERP44, PPIL3, HSPA1B, NPM1, PPIC, CABIN1, USP19, HSPB9, PDC, CCT8L2, GRPEL2, CACYBP, HSPA12A, PDCL, PRDX3, PPID, PFDN4, RBBP7, URI1, PPIL4, DNAJA1, SEC63, PPIAL4F, CHAF1B, HSPA4L, DNAJB7, FKBP4, CCT3, SUPT16H, NAP1L5, PPIH, HSPA9, TIMM9, DNAJC4, NUDCD1, ATRX, NUDCD2, DNAJC6, CRYAA, TIMM8B, UNC45B, PTGES3, FKBP3, DNAJB14, MTX1, DNAAF4, PPIAL4A, NUCLEOLIN, HSPB2, PPIAL4G, NAP1L4, HSPA2, HYOU1, PPIL1, PPP5C, RIC3, PPIG, FKBP10, NUDC

Column: KAUP_A_2580035_SM2590.xlsx-Table_S1C_Folding-Unnamed_1
Genes (305): PDCL2, PDIA5, DNAJB4, CAMLG, GAK, SUPT16H, SPAG1, TXNDC9, HSPB1, TONSL, MTX3, TXNDC12, TXNDC16, MTX2, TMX4, AIPL1, BAG1, P4HA2, CLPB, CASQ1, SUGT1, ANP32E, NAP1L1, PHB1, TBCB, PPIE, AGR3, PDILT, GRPEL2, FKBP1B, DNAJB12, MICOS13, CCT8, AIP, PFDN1, SEC63, CCT6B, RBBP7, HSPA8, CCT4, DNAJC30, HSPBAP1, DNAJB7, DNAJC5G, ASF1A, NUDC, PPIH, PPP5C, DNAJC2, AARSD1, PGGHG, PPIL3, HSP90AB1, P3H1, S100A1, HSPB6, HSPH1, FNIP2, HSPE1-MOB4, HSP90AA1, TCP1, FNIP1, HSPA13, RPAP3, DNAJC18, FKBPL, IMMT, CCT6A, MCM2, PFDN6, PDIA2, DNAJA1, ATRX, HSPD1, MICOS10, ST13, PPIAL4F, DNAJC4, TIMM9, CCT5, PIH1D1, DNAJB9, PHB2, PPIF, PLOD1, DNAJC9, FKBP9, SUPT6H, MKKS, HYOU1, ZMYND10, DNAJC12, DNAJA2, HSPB8, PPIAL4A, UXT, TIMM10, PPIL1, FKBP3, FKBP5, FKBP1A, TMX3, CACYBP, FKBP6, PPIL6, DNAAF6, GFER, DNAJB14, HJURP, FICD, DNAJC27, DNAJB11, DNAJC5, ERP44, PDCL3, TMX1, HACD3, BBS12, DNAJC6, PFDN4, DNAJC11, ITGB1BP2, HIRA, DNAJC17, DNAJC24, FKBP2, TBCA, UNC45B, CCT8L2, TOMM70, DAXX, NAP1L5, NPM1, UBN1, TTC4, VBP1, DNAJC13, HSPA1B, ERP27, SGTB, SERPINH1, DNAJC15, BAG4, HSPA6, DNAJA3, DNAJB13, TBCD, HSPB7, CASQ2, UNC45A, IPO4, CRYAB, DNAJC14, CHORDC1, CDC37, BAG6, ASF1B, DNAAF4, EMB, FKBP8, PPIAL4E, HSPB2, HSPA4, HSPA9, AGR2, P4HA3, TXNDC11, P4HA1, CYB5R4, CWC27, DNAJB8, HAT1, BAG3, CHCHD4, PDC, SSRP1, SET, CHAF1B, DNAJA4, STIP1, TBCE, SPTY2D1, NAP1L2, HSPBP1, PPIC, DNAJB1, SACS, PIH1D2, CHCHD3, PDIA4, FKBP11, HSP90B1, BBS10, FKBP4, PDIA6, SAMM50, PPIA, FKBP14, DNAJC19, PLOD2, HSPE1, NAP1L3, TBCC, DNAJB2, HSPA12B, NUDCD1, DNAJC16, PFDN2, TXNDC5, STUB1, TIMM10B, CDC37L1, DNAJB6, DNAJC3, TSC1, DNAAF11, DNAJC25, PRDX4, PPIL4, COLGALT2, VPS72, NAP1L4, NUCLEOLIN, HSPA1A, TTC1, TOMM34, PPIB, DNAJC5B, TIMM13, ODF1, GRPEL1, CCT3, CHAF1A, DNAJC22, PDRG1, HSPA1L, CCT7, NUDCD3, HSPB3, DNAJC28, IFT25, NPM2, PPIAL4D, HSPA4L, NASP, APOO, PRDX3, PFDN5, TIMM8B, USP19, PPID, PPIAL4G, DNAJB5, ERP29, DNAJC25-GNG10, NPM3, FKBP10, CRNKL1, PRDX1, PLOD3, PDIA3, PPIAL4C, MTX1, URI1, TIMM8A, SGTA, PPIL2, DNAJC21, FKBP7, PTGES3, PPWD1, AHSA1, DNAJC7, HSPB9, RIC3, NKTR, HSPA12A, PPIG, CABIN1, TRAP1, CHCHD6, CRTAP, HSPA5, RBBP4, SIL1, HSPA14, FKBP15, PDCL, DNAJC8, LOC102724652, BSG, P3H3, COLGALT1, BAG5, DNAJC1, P3H2, NUDCD2, TMX2, DNAJC10, HSPA2, APOOL, BAG2, CCT2, P4HB, HSCB

Column: KAUP_A_2580035_SM2590.xlsx-Table_S1D_Synthesis-Table_S1D_Summary_of_expression_characteristics_of_synthesis_genes
Genes (331): BYSL, ISG20L2, EIF3L, EIF2S1, IARS1, UTP6, LTV1, RPL8, EIF4G2, RPL35A, RPL36, RPL18, RPL38, NPLOC4, NOL10, RIOK1, UPF1, EIF2A, PNO1, YARS1, DKC1, RPL27, DENR, MRTO4, DIMT1, DDX3Y, RPL3L, WDR18, EIF3K, NOP58, EIF3F, DARS1, RPS19, UTP18, RPL27A, RPS5, RPS4Y1, EIF4A2, AIMP1, EDF1, EIF3J, EPRS1, MKRN1, RPS3, EIF4H, HUWE1, DDRGK1, ASCC3, RPS4Y2, EIF4E2, RPS10, SBDS, UBA52, PES1, EIF4E, NGDN, RPLP0, RPS11, CDK5RAP3, FARSA, MPHOSPH10, RPLP1, ABCF2, EIF1AY, PELO, EIF2B1, UFL1, RIOK2, NOL11, RPS3A, NARS1, NAT10, UTP4, RPS15A, GTPBP2, DRG2, ASCC1, RPL39L, EEF2, RPL31, RPS8, EEF2K, UFSP1, RPL24, RRP9, CARS1, RPS4X, EIF1AX, AATF, TMA16, RPL6, NOL6, RPL29, RPL5, VARS1, PABPC1, RPL12, AARS1, GTPBP4, RPS26, RPL23A, RPL4, EEF2KMT, UPF2, NOC4L, NOP14, LSG1, RPL26, EIF4EBP3, GIGYF2, TEX10, DDX27, EIF4A1, FBL, NHP2, NOB1, RPL13, EIF3E, EEFSEC, RPS17, UBA5, RPS27L, RPL7, ABCE1, TBL3, LTN1, EIF2D, EIF2S3, IMP4, RPL35, BZW1, TSR1, EEF1A2, RPS15, RPS2, EIF4B, ZCCHC4, TCF25, EEF1A1, MAP3K20, PTGES3L-AARSD1, UPF3B, RPL7A, RPS23, MCTS1, DDX21, RPS21, FCF1, EIF5A, ILF3, RPL32, RPS27, EIF6, RPL23, RCL1, RPS18, TARS3, RPL3, DDX3X, NMD3, UFD1, REXO2, EEF1D, EIF3H, QARS1, UTP15, EIF3G, RPL18A, EIF2B4, RPF2, DNAJC21, RPL36A, BZW2, NKRF, EEF1G, RRS1, BCCIP, RPL10A, RPL10L, WDR43, TSR3, RPL7L1, RPL26L1, RPS13, BMS1, RPL34, PABPC1L, EIF3I, EIF5, RAE1, EIF2S3B, RRP36, SEPSECS, EIF3D, TSR2, DHX29, EIF3C, RPS24, MARS1, EIF4E3, RPL21, GCN1, RIOK3, NEMF, LLPH, EMG1, XRN2, CNOT4, PSTK, GIGYF1, KARS1, WDR12, TARS1, UFSP2, VCP, NOP10, EIF2B3, RPL37A, RRP12, RPS29, RPL17, RPL15, GSPT2, FARSB, SNU13, MKRN2, RARS1, EIF3B, RPSA, RPL13A, EIF4G1, ETF1, EIF3A, EIF4G3, EIF1, EIF5A2, RPS12, CSNK2B, RPL10, OGT, HEATR3, EIF2B2, PABPC3, ZNF598, ANKZF1, RPL39, HBS1L, EIF3M, FAU, DHX15, WDR36, RPL9, NOP53, PABPC4, GNL2, RPL41, TRIP4, IMP3, PARN, RPL19, EIF4EBP1, HARS1, WDR75, RPLP2, WARS1, AIMP2, OTUD3, UPF3A, GTPBP1, TRMT112, NOP56, ERI1, RPS25, USP21, PABPC5, RPS7, BOP1, DTD2, UTP14A, RPS28, EIF5B, ASCC2, EIF5AL1, RPS20, ZNF593, RACK1, UFC1, BUD23, RPS16, DIS3, WDR3, EIF2B5, LARS1, EEF1E1, PWP2, DTD1, RRP8, NOP2, DUSP12, PELP1, ZFP42, EXOSC10, UFM1, RSL24D1, NSUN5, SARS1, GARS1, USP10, PABPC1L2B, GAR1, RPL11, RPL30, EEF1B2, EIF4EBP2, RPS6, ILF2, RPL14, EFL1, EIF2S2, RPS14, RPL37, HEATR1, RRP7A, GSPT1, RPS9, RPL22, RPL36AL, RPL28, SECISBP2, PABPC4L, RPS27A

Column: KAUP_A_2580035_SM2590.xlsx-Table_S1D_Synthesis-Unnamed_1
Genes (321): EIF4A2, WDR18, NHP2, ASCC2, RPL30, DIMT1, USP21, RPS21, UTP4, RPL28, RRP8, EIF4EBP2, SECISBP2, ILF3, NOP53, EIF4E, NEMF, EIF3C, RPL13A, DHX29, RPS12, ZNF598, EIF2B2, SEPSECS, RPL18, ASCC3, RPS3, RPS29, IMP4, DARS1, EIF3I, EIF5A, RPS17, MAP3K20, EEF1E1, TMA16, GSPT2, RPL9, RPSA, BUD23, BMS1, EIF4E3, MPHOSPH10, RPL5, GIGYF1, AIMP1, NOP2, RPLP2, RPL39L, RPL31, IMP3, RPS4Y2, UFM1, RPL26, EIF3B, BZW1, ETF1, WDR3, EIF3F, UFD1, RPL24, UFL1, ASCC1, NMD3, RIOK2, RPL27, ANKZF1, RPL36A, NPLOC4, EEF2, EEF1A1, RPL10L, BYSL, NOL10, EIF3J, RPS25, ABCF2, EIF2B5, XRN2, TRIP4, RPLP1, EIF3K, SNU13, BCCIP, DKC1, GTPBP2, EIF4EBP1, EIF2S1, RARS1, RPL36AL, TEX10, EIF3H, RSL24D1, HEATR1, CARS1, EIF4B, RPS18, YARS1, RPS4X, NGDN, RPL18A, EIF5B, EIF2D, RPL35A, WDR36, FARSA, RPS20, EIF4G3, UPF2, RPL12, NSUN5, FARSB, OGT, UBA5, PABPC1L2B, RPS13, RPS3A, EIF2B4, FBL, RPS19, BOP1, EIF2S3, DDX27, ZCCHC4, ERI1, GNL2, RPL15, RPL7A, EIF5A2, PABPC4, RIOK1, NOB1, EIF2B3, PELP1, BZW2, RPL37A, RPL17, CDK5RAP3, KARS1, RPL19, RACK1, TBL3, EIF4G1, TARS3, RPS5, EEF1B2, LTN1, RRP12, TSR3, PABPC1L, RPS28, EIF5AL1, EIF3L, EMG1, NOL11, RPS2, ILF2, MRTO4, RPL23, RPF2, DHX15, GTPBP1, RPS27, ZFP42, RPL32, LSG1, GSPT1, EIF2S2, TSR2, MKRN1, RPS14, EEF2K, GIGYF2, RPL41, RPL38, EIF3D, EIF3E, RPL29, RPS27L, RPS9, REXO2, TRMT112, EIF4EBP3, RPS7, UPF3A, EPRS1, RPL35, EIF4H, NOP10, HARS1, UTP6, DTD2, PARN, WDR43, LLPH, NOP14, AIMP2, HUWE1, NAT10, AATF, RPL39, RPL3, EIF2B1, NKRF, EIF5, IARS1, DDX3X, UTP14A, UFSP2, NOL6, EIF1, VARS1, PSTK, PABPC5, AARS1, GAR1, UBA52, LTV1, UPF1, RRP7A, RPL8, NARS1, FAU, RPS24, RPS10, DDX3Y, UTP15, EIF3M, DUSP12, OTUD3, VCP, NOC4L, RRS1, RRP36, NOP56, EXOSC10, UPF3B, UFC1, RPS8, EIF1AY, RPS11, PABPC1, MKRN2, FCF1, WARS1, DRG2, RPL14, RPS27A, RPS15A, PELO, GTPBP4, MCTS1, ISG20L2, TSR1, RPL13, RPL26L1, EFL1, EEFSEC, RPL27A, NOP58, EIF4G2, RPL21, EEF2KMT, RCL1, EIF3G, HEATR3, RPS6, RIOK3, RPS4Y1, SBDS, DDRGK1, RPL10, DNAJC21, DENR, WDR75, DDX21, TCF25, EIF4E2, PABPC3, RPL3L, LARS1, RPL6, EIF4A1, RPL10A, EEF1A2, EDF1, RPS15, USP10, EEF1G, PNO1, RPL37, TARS1, RRP9, RPL22, EIF3A, RPLP0, EIF1AX, DIS3, RPL7L1, HBS1L, RPL23A, RAE1, RPL7, WDR12, RPS16, GCN1, CNOT4, RPL4, CSNK2B, RPL36, EEF1D, EIF6, ABCE1, RPL34, EIF2A, RPL11, RPS26, UTP18, PES1, RPS23, DTD1

Column: KAUP_A_2580035_SM2589.xlsx-Table_S4A-B-Unnamed_0; KAUP_A_2580035_SM2589.xlsx-Table_S4A-B-Unnamed_1
Genes (18): TRIM9, FBXO40, PRKAA2, RFPL2, EEF1A2, RAPSN, ASB15, ZNRF4, PRKCQ, RAB39B, PRKAR1B, PIP5K1B, VPS37D, RNFT2, DNASE2B, ATP6V0E2, USP13, NEURL1

Column: KAUP_A_2580035_SM2587.xlsx-Table_S3A_UPSb-Unnamed_1; KAUP_A_2580035_SM2587.xlsx-Table_S3A_UPSb-Unnamed_2
Genes (75): FBXL16, KLHL32, TRIM54, KLHL14, ZCCHC12, DCAF12L2, USP27X, RNF112, ZSWIM2, KLHL34, NACAD, FBXO2, RNF128, UCHL1, ARK2C, BRSK1, KBTBD11, BRSK2, TRIM2, WSB2, NDFIP2, RNFT2, HECW1, LONRF2, RNF175, TRIM37, FBXO16, RNF182, ATXN7L3, MARCHF10, FBXO27, MARCHF11, FBXL2, UBE2QL1, FBXO44, TRIM46, FBXO41, OTUB2, RHOBTB2, C10orf90, AMN1, TRIM67, LNX1, FBXW7, MAGEL2, TRIM71, KLHL1, RFPL2, USP11, RNF208, PELI3, ENC1, TRIML2, USP43, KCTD17, OTUD7A, SIAH3, KLHL4, RNF157, FBXL18, FBXL19, BTBD9, DTX1, TRIM9, TINCR, SNRNP25, COBL, MKRN3, MARCHF4, NEURL1, FBXO40, ZNRF4, ABTB3, TRIM36, TRIM17

Column: KAUP_A_2580035_SM2587.xlsx-Table_S3B_ALPb-Unnamed_1; KAUP_A_2580035_SM2587.xlsx-Table_S3B_ALPb-Unnamed_2
Genes (75): PRTN3, CAMK1, PEA15, SOX2, RTN3, E2F1, HAP1, PRKCQ, VPS37D, ATP6V0E2, STS, NEU4, BNIP3, SPHK2, CAMKK2, NEDD4L, KIF1B, RAB39B, PEG3, CALM1, ATP6V0A1, PRKAR2B, PRKN, MAPK8IP1, PINK1, CLU, PIP5K1B, DAPK1, CASTOR2, VAMP2, DNASE2B, RAB26, TREM2, PLEKHM2, RUFY3, MAP1LC3A, PRKACB, ATP6V1B2, SCOC, RAB9B, ATP6V1H, ATP6V1D, CDK5R1, ATP6V1C1, PIK3R2, BRSK1, UCHL1, YWHAG, GFAP, BRSK2, FBXW7, ATP6V0A4, SYT11, ATP6V0C, ATP6V1A, HYAL3, TOLLIP, SPP1, TRIM17, ITPR1, MAPK3, NIPSNAP1, GABARAPL1, ATP6V1G2, CDK5, IL17RB, PRKAR1B, GSK3A, RB1CC1, CCDC88A, ATP13A2, IDS, OSBPL1A, FEZ1, EEF1A2

Column: KAUP_A_2580035_SM2587.xlsx-Table_S3C_UPSm-Unnamed_1; KAUP_A_2580035_SM2587.xlsx-Table_S3C_UPSm-Unnamed_2
Genes (71): CMYA5, RAD23A, USP54, RNF144B, KLHL40, ATXN7L2, ASB14, KLHL34, PRKAA2, KLHL33, ASB8, TRIM7, ASB11, UBE2D1, FBXO32, WWP1, UBR3, ASB4, NEDD4, UBE2QL1, TECRL, ZYG11B, CAND2, ASB2, PRKN, DCAF6, UBE2D4, KBTBD12, ASB10, KBTBD13, UBE2G1, USP2, ASB15, USP6, RHOBTB1, RNF123, CUL4A, TRIM50, TRIM54, USP13, FEM1A, TRIM72, BTBD1, UBE2T, CUL5, ASB12, KLHL31, NFE2L1, DCUN1D2, KLHL38, SH3RF2, TRIM55, HECTD1, KLHL30, ASB16, RNF157, COBL, ASB5, DMRT3, UBAC1, TRIM63, RAPSN, RNF128, KLHL41, FBXO40, USP28, ENTREP1, ANKRD9, NEURL1, PSME4, USP38

Column: KAUP_A_2580035_SM2587.xlsx-Table_S3D_ALPm-Unnamed_1; KAUP_A_2580035_SM2587.xlsx-Table_S3D_ALPm-Unnamed_2
Genes (75): RAF1, NEDD4, RILP, NIPSNAP2, KEAP1, ATG4D, IRS1, USP13, FYCO1, KIF1B, SAMM50, HSPB8, EIF4G1, DEPTOR, TUFM, LRPPRC, TPT1, SLC25A4, HSPA8, SAR1B, PRKCQ, TP63, EXOC6, OPTN, EEF1A2, FKBP5, PRKAG1, CASTOR2, BCL2L13, DNASE2B, PLA2G4E, SIRT2, SQSTM1, SH3GLB1, PRKAG3, NLRX1, BNIP3, LAPTM4B, VDAC1, STBD1, CAB39, HK2, EMC6, LPIN1, CUL3, PRKAA2, MAPKAPK3, OSBPL1A, MAPKAPK2, RRAGD, PRDX6, MFN2, PRKAR2A, AURKA, TOM1, IMMT, PRKAB2, DAPK2, ATG9A, PRKN, RETREG1, BAG3, YWHAG, SESN1, MIOS, CUL4A, FEZ2, PINK1, WIPI1, RAB12, PRKACA, PPARGC1A, CHMP1B, SYNPO2, HERC1

Column: KAUP_A_2580035_SM2587.xlsx-Table_S3E_UPSl-Unnamed_1; KAUP_A_2580035_SM2587.xlsx-Table_S3E_UPSl-Unnamed_2
Genes (19): CISH, FBXO17, DMRTA1, RFPL2, RNF43, ASB13, CBLC, TRIM55, MEX3A, USP43, ARK2C, ASB9, TRIM14, OASL, FBXW10, ZYG11A, USP50, RNF128, NEURL3

Column: KAUP_A_2580035_SM2587.xlsx-Table_S3F_ALPl-Unnamed_1; KAUP_A_2580035_SM2587.xlsx-Table_S3F_ALPl-Unnamed_2
Genes (20): HYAL1, DPP4, NEU4, IGF1, GGH, STBD1, RAB26, GATA4, TRIB3, GPLD1, EVA1A, PPARGC1A, RAB17, LEPR, ATF5, IFNG, IL17RB, IGFBP3, NIPSNAP1, GLUD1

Column: KAUP_A_2580035_SM2587.xlsx-Table_S3G_UPSwb-Unnamed_1; KAUP_A_2580035_SM2587.xlsx-Table_S3G_UPSwb-Unnamed_2
Genes (19): ZC3H12A, PSMB9, UBASH3A, RNF166, UHRF1, UBE2C, CDC20, TRIM58, KLHL6, RNF149, TNFAIP3, MEFV, IKBKE, OASL, TLE3, UBALD2, SOCS3, SHKBP1, ARRDC5

Column: KAUP_A_2580035_SM2587.xlsx-Table_S3H_ALPwb-Unnamed_1; KAUP_A_2580035_SM2587.xlsx-Table_S3H_ALPwb-Unnamed_2
Genes (20): PIK3CD, PLBD1, RGS19, CTSW, GATA1, CTSG, IFNG, NOD2, HK2, PRTN3, PTPN22, PRKCQ, MEFV, IL10RA, CTSS, HMOX1, IFI30, TCIRG1, HPSE, RUBCNL

Column: KAUP_A_2580035_SM2587.xlsx-Table_S3I_UPSt-Unnamed_1; KAUP_A_2580035_SM2587.xlsx-Table_S3I_UPSt-Unnamed_2
Genes (19): MAGEA3, PSMA8, TEX13A, GMCL2, TEX13D, PRAME, UBL4B, CCIN, MAGEA6, MAGEA11, CBLL2, MARCHF10, CDC20B, MARCHF11, USP29, MAGEA1, OTUD6A, RNF148, RNF133

Column: KAUP_A_2580035_SM2587.xlsx-Table_S3J_ALPt-Unnamed_1; KAUP_A_2580035_SM2587.xlsx-Table_S3J_ALPt-Unnamed_2
Genes (20): RUBCNL, EZH2, PJVK, PLA2G4E, LAMP3, TRIM17, ACP4, GATA1, CDK1, MAGEA3, GATA4, BIRC5, IGF2BP1, AURKA, IL13, SPATA18, CTSV, MAGEA6, MAPK15, ATG9B
